Paper: PMC7220851
Gene lists read by software from the paper's tables and supplementary files (Rummagene). Names were converted to human gene symbols, whatever the organism studied; row order is not kept.

Column: 41388_2020_1279_MOESM7_ESM.xlsx-Supplementary_Table_6-Table_S6_ASAP1-regulated_genes_in_cytokine_signaling_lipid_metabolic_process_and_apoptosis_signaling_pathways
Caption: Around 45% of ASAP1-regulated genes (78/174) were involved in cytokine signaling pathways (Supplementary Table **6**)  Supplementary Table 6
Genes (78): ACVR1 ADA ADAM19 ANAPC5 ANKRD13C ANXA1 ARL2BP ATP1A1 BIRC3 BMF C1S C3 CABLES1 CD68 CENPH CETN2 CLIC4 CNOT4 CTSD CXCL1 CXCL2 CXCL8 DUSP10 DUSP4 E2F3 EGF EMB FHL1 FOXF2 GBP1 GBP5 H2AC13 H2BC3 H4C5 HMGA2 ICAM1 IL1B IL6 INHBA IRAK2 KIF3B LY6E MAGED1 MCM6 MMP1 MMP3 NFKBIZ NME1 NRP2 P3H2 PDK3 PLPP3 PNKD PSMB4 PSMC4 PTPRB RAN RBL2 RFTN1 RPLP0 SCG2 SERPINE1 SLC7A11 SNCA SOS2 SPP1 SQSTM1 SREBF2 TAP1 TGFBR1 TMBIM6 TNIP3 TRAF1 UBE2M VEGFA WASHC1 YBX3 ZGPAT

Column: 41388_2020_1279_MOESM7_ESM.xlsx-Supplementary_Table_6-Unnamed_2
Caption: Around 45% of ASAP1-regulated genes (78/174) were involved in cytokine signaling pathways (Supplementary Table **6**)  Supplementary Table 6
Genes (31): ACADVL ACAT1 ADA ANXA1 ATP1A1 C3 CHST14 DHCR24 EBP EBPL EGF FABP5 HELZ2 IL1B IMPDH1 NME1 PCBD1 PDK3 PDP2 PLPP3 PNKD PYURF RAN RBL2 SIK1 SLC7A11 SMUG1 SNCA SPP1 SREBF2 WASHC1

Column: 41388_2020_1279_MOESM7_ESM.xlsx-Supplementary_Table_6-Unnamed_4
Caption: Around 45% of ASAP1-regulated genes (78/174) were involved in cytokine signaling pathways (Supplementary Table **6**)  Supplementary Table 6
Genes (33): ACVR1 ADA AIFM2 ANXA1 APEX1 BEX3 BMF CD68 COL16A1 E2F3 HMGA2 ICAM1 IL1B IL6 INHBA MAGED1 MAP3K11 MMP3 PNMA2 SCG2 SERPINE1 SIK1 SNCA SOS2 SQSTM1 SRPX TGFBR1 TMBIM6 TMEM14A TRAF1 TXNDC12 UBE2M YBX3

Column: 41388_2020_1279_MOESM5_ESM.xlsx-Supplementary_Table_4-Table_S4_siASAP1_targeted_DEGs_in_three_TNBC_cell_lines
Caption: amplified/deleted region itself via indirect mechanisms [22, 23]. The ASAP1 gene, located at chromosome 8q2**4**  Supplementary Table 4
Genes (17): ACAT1 ANXA1 BEX3 CETN2 DHCR24 ERGIC1 KIAA1191 MMGT1 MRPS27 PCBD1 PNKD RPS26 SNCA SREBF2 SSR2 TRIQK UBE2M

Column: 41388_2020_1279_MOESM5_ESM.xlsx-Supplementary_Table_4-Unnamed_1
Caption: amplified/deleted region itself via indirect mechanisms [22, 23]. The ASAP1 gene, located at chromosome 8q2**4**  Supplementary Table 4
Genes (18): ANKRD13C ARL2BP CGREF1 CLIC4 EBPL EMB FHL1 OLFML2B PNMA2 RASGRP3 RBL2 RNASE4 RRAGA SLC14A1 SLC38A1 SPRING1 THOC3 ZNF25

Column: 41388_2020_1279_MOESM5_ESM.xlsx-Supplementary_Table_4-Unnamed_2
Caption: amplified/deleted region itself via indirect mechanisms [22, 23]. The ASAP1 gene, located at chromosome 8q2**4**  Supplementary Table 4
Genes (16): CENPH CEP89 CHST14 FABP5 FANCC H2AC13 IMPDH1 KIF3B LRRC23 NME1 RELL1 SCG2 SLC39A1 TBC1D5 UBL7 YBX3

Column: 41388_2020_1279_MOESM5_ESM.xlsx-Supplementary_Table_4-Unnamed_3
Caption: amplified/deleted region itself via indirect mechanisms [22, 23]. The ASAP1 gene, located at chromosome 8q2**4**  Supplementary Table 4
Genes (43): ACVR1 ADA ADISSP ANAPC5 APEX1 ARPIN ATOX1 ATP1A1 ATPAF1 C1orf198 CABLES1 EBP FOXF2 GUCY1A2 H2BC3 H4C5 HIGD2A HOXC12 LY6E MAGED1 MCM6 MCTS1 MGP MRPS21 MYL6 OLFML2A P3H2 PAICS PDK3 PSMB4 PYURF RAN RPLP0 RTL8C SMUG1 SRPX STON1 TCEAL8 TMBIM6 TMEM14A TMEM97 TXNDC12 VKORC1

Column: 41388_2020_1279_MOESM5_ESM.xlsx-Supplementary_Table_4-Unnamed_4
Caption: amplified/deleted region itself via indirect mechanisms [22, 23]. The ASAP1 gene, located at chromosome 8q2**4**  Supplementary Table 4
Genes (94): ACAT1 ACVR1 ADA ADISSP ANAPC5 ANKRD13C ANXA1 APEX1 ARL2BP ARPIN ATOX1 ATP1A1 ATPAF1 BEX3 C1orf198 CABLES1 CENPH CEP89 CETN2 CGREF1 CHST14 CLIC4 DHCR24 EBP EBPL EMB ERGIC1 FABP5 FANCC FHL1 FOXF2 GUCY1A2 H2AC13 H2BC3 H4C5 HIGD2A HOXC12 IMPDH1 KIAA1191 KIF3B LRRC23 LY6E MAGED1 MCM6 MCTS1 MGP MMGT1 MRPS21 MRPS27 MYL6 NME1 OLFML2A OLFML2B P3H2 PAICS PCBD1 PDK3 PNKD PNMA2 PSMB4 PYURF RAN RASGRP3 RBL2 RELL1 RNASE4 RPLP0 RPS26 RRAGA RTL8C SCG2 SLC14A1 SLC38A1 SLC39A1 SMUG1 SNCA SPRING1 SREBF2 SRPX SSR2 STON1 TBC1D5 TCEAL8 THOC3 TMBIM6 TMEM14A TMEM97 TRIQK TXNDC12 UBE2M UBL7 VKORC1 YBX3 ZNF25

Column: 41388_2020_1279_MOESM5_ESM.xlsx-Supplementary_Table_4-Unnamed_5
Caption: amplified/deleted region itself via indirect mechanisms [22, 23]. The ASAP1 gene, located at chromosome 8q2**4**  Supplementary Table 4
Genes (133): ABHD14A ABHD14B ACAT1 AIP AMMECR1L ANKRD13C ANPEP ANTXR1 ANXA1 APOBEC3F ARL2BP ARNT2 AXL B3GLCT BDNF BEX3 C2orf76 CASP2 CCDC190 CENPH CEP89 CETN2 CGREF1 CHST14 CLIC4 COX15 CPED1 CPT1C DDX59 DHCR24 DHRS9 DKC1 DOK1 EARS2 EBPL EMB ENTPD5 EPHB6 ERGIC1 ESPL1 ETV4 FABP5 FANCC FHL1 GALE GCDH GDNF GLIPR2 GSDME H2AC13 HCFC1R1 HHIP HOXB9 IGFBP3 IL17RC IMPDH1 KIAA1191 KIF3B KLHL11 KRT34 LRRC23 MAD2L1 MCRIP2 MED30 METTL27 MMGT1 MOCOS MRPS14 MRPS27 MTR NME1 NRG1 NUDCD1 ODC1 OLFML2B PACC1 PCBD1 PCYOX1L PIGF PLGRKT PLK2 PNKD PNMA2 POLR1F PPIL6 PSCA RAB33B RAB4B RACGAP1 RASGRP3 RBL2 RBPMS2 RELL1 RNASE1 RNASE4 RPS26 RRAGA RUMY1 SCCPDH SCG2 SCN1B SENP2 SIMC1 SLC14A1 SLC29A1 SLC38A1 SLC39A1 SMC5 SNCA SPANXA2 SPPL3 SPRING1 SREBF2 SSR2 SV2A TBC1D5 TBXAS1 TEX29 THOC3 TK1 TMEM250 TRIQK TUBB4B UBE2M UBL7 ULBP1 YBX3 ZFP90 ZNF106 ZNF25 ZNF440 ZNF619 ZNF83

Column: 41388_2020_1279_MOESM5_ESM.xlsx-Supplementary_Table_4-Unnamed_6
Caption: amplified/deleted region itself via indirect mechanisms [22, 23]. The ASAP1 gene, located at chromosome 8q2**4**  Supplementary Table 4
Genes (309): ABRACL ACAT1 ACKR3 ACVR1 ADA ADISSP AK4 AKIP1 ANAPC5 ANG ANKRD13C ANXA1 APEX1 ARL2BP ARLN ARPIN ARV1 ASNS ATOX1 ATP1A1 ATP6V1D ATPAF1 B3GALT1 BCKDHB BDH2 BEX3 BLOC1S1 BTD C1orf198 CABLES1 CAPZA2 CARM1 CAT CAV1 CCDC167 CCDC80 CD109 CD226 CD9 CDH11 CDH18 CDH6 CDKN2C CDON CETN2 CFHR1 CGREF1 CILK1 CLCA2 CLIC4 CMC1 CNIH4 CNKSR3 COL12A1 COL3A1 CPA3 CPA4 CRACDL CREBL2 CRELD2 CREM CRISPLD2 CSE1L CTNNB1 CUL4B DECR1 DENND2B DHCR24 DHRS4L2 DNAI4 DOCK11 DUSP14 EBP EBPL EDIL3 EEPD1 EFEMP1 EFNB3 EMB ENO2 EPHA3 ERGIC1 ERO1A ETHE1 FAM120AOS FGF10 FGGY FHL1 FOXF2 FOXO4 FOXP2 FTSJ1 GASK1B GJA1 GK GLRX GMDS GMPPA GNG10 GNPTAB GPR146 GPRC5A GRTP1 GSTM3 GUCY1A2 GUCY1B1 H2BC3 H3-4 H4C16 H4C5 HIGD2A HMOX1 HOMER1 HOXC12 HPSE IDI1 IFITM3 IFNAR2 INSIG2 KCNH1 KCNIP1 KCNMA1 KDELR3 KIAA1191 KLHDC10 KLHDC2 KREMEN1 KRTAP5-9 KYAT3 LDHA LIMA1 LMBRD1 LONRF1 LPCAT3 LRRN1 LTAP1 LUM LUZP2 LY6E LYRM9 MAGED1 MAGED4 MAGEE1 MAN1A1 MANF MAP3K6 MARVELD1 MBNL2 MCM6 MCOLN3 MCTS1 MFAP2 MGP MLLT3 MMGT1 MR1 MRAP2 MRPL57 MRPS21 MRPS27 MTPN MXI1 MYL6 NAPG NARS1 NAV1 NCALD NDUFA7 NEU1 NFATC2 NIPSNAP3B NIT1 NRN1 NTN5 OLFML2A OLFML2B OSTC OXSR1 P3H2 P4HA1 PAICS PBX1 PCBD1 PCDH18 PCDH20 PCDHB9 PCOLCE2 PDCD4 PDCD6 PDE1C PDE7B PDK3 PEAK1 PFKFB4 PFN2 PGK1 PIGY PLCD1 PLPP1 PLSCR4 PLXDC2 PM20D2 PNKD PNMA2 PNRC1 POMGNT2 PPA2 PPFIA4 PPP1R3C PRELID2 PRUNE2 PSG4 PSG5 PSG8 PSG9 PSMA2 PSMB4 PUS3 PYURF RAB10 RAB11A RAB20 RAB6D RAB7A RAN RAPGEF4 RASGRP3 RBL2 RERG RHOG RNASE4 RNASET2 RPL15 RPLP0 RPS26 RRAGA RTL8C SAMD11 SAP30L SC5D SCP2 SDF2 SEC31A SEMA5B SGCA SIAE SLC14A1 SLC22A5 SLC25A23 SLC38A1 SLC44A3 SLC66A3 SLFN5 SMARCA1 SMIM14 SMIM19 SMUG1 SNAI2 SNCA SNRPG SPCS3 SPG21 SPMIP4 SPRING1 SPTLC2 SQLE SREBF2 SRPX SSR2 ST6GALNAC3 STON1 TCEAL8 TENT5A TES TET1 TGFBI THOC3 TMBIM6 TMED3 TMEM14A TMEM179B TMEM50A TMEM53 TMEM70 TMEM97 TMSB15A TNFRSF19 TOMM6 TOMM70 TRIQK TTLL1 TUBB2B TXNDC12 UBE2M UBQLN2 UGDH VAMP3 VDAC1 VKORC1 WDSUB1 WLS ZNF25 ZNF287 ZNF385D ZNF41 ZNF430 ZNF608 ZNF614 ZNF853

Column: 41388_2020_1279_MOESM5_ESM.xlsx-Supplementary_Table_4-Unnamed_7
Caption: amplified/deleted region itself via indirect mechanisms [22, 23]. The ASAP1 gene, located at chromosome 8q2**4**  Supplementary Table 4
Genes (491): AARSD1 ACAT1 ACVR1 ADA ADIPOR1 ADISSP ADORA1 AGMAT AIF1L AKAP5 AKR7A2 ALDH6A1 ANAPC15 ANAPC5 ANXA1 APEX1 APLP1 APOBEC3C APRT AREG ARHGAP24 ARL2 ARPIN ASF1B ASMTL ATG9A ATIC ATOX1 ATP1A1 ATP5MC2 ATP5MG ATP5PO ATPAF1 ATXN10 AURKB BACE1 BANK1 BCAT1 BCL7A BEX3 BLM BOC BRI3BP BRME1 BRSK1 BST2 C1QBP C1orf198 C9orf40 CABLES1 CBX6 CCDC34 CCDC74A CCDC74B CCNA2 CCNE1 CCP110 CCSAP CDC45 CDCA3 CDCA5 CDCA7L CDK19 CDKN2D CENPF CENPH CENPM CENPN CENPU CEP89 CETN2 CETN3 CFAP68 CHDH CHST14 CIT CKAP4 CLMP CMSS1 CNBP CNN3 COASY COMMD4 COPRS CRIP1 CRYBB2 CTSV CUEDC2 CUTA CZIB DAG1 DCTPP1 DCXR DDB2 DDTL DEK DENND5A DHCR24 DLGAP5 DSCC1 DTD1 DTL DTYMK DYNC2I2 E2F7 EBAG9 EBP EIF3E EIF4G1 EIF5A EMC9 EMP1 ENY2 ERCC6L ERGIC1 ERH ERP27 ETV5 EXOSC2 EXOSC5 EXOSC8 EXOSC9 EYA1 F8A2 FABP5 FAM216A FAM234A FANCC FANCD2 FANCI FGD1 FGFR2 FKBP11 FKBP4 FKBP7 FOXF2 FUS GAREM2 GINS2 GLO1 GMNN GPD2 GPM6B GSTO2 GTPBP4 GUCY1A2 GUSB H1-1 H1-2 H1-3 H1-4 H1-5 H2AC11 H2AC13 H2AC14 H2AC15 H2AC16 H2AC17 H2AC19 H2AC20 H2AC21 H2AC4 H2AC6 H2AC7 H2AC8 H2AZ1 H2BC11 H2BC13 H2BC14 H2BC15 H2BC18 H2BC3 H2BC5 H3C1 H3C10 H3C14 H3C15 H3C2 H3C3 H3C4 H3C7 H3C8 H4C1 H4C15 H4C2 H4C3 H4C5 H4C6 H4C8 H4C9 HACL2 HAT1 HAUS1 HEBP1 HIGD2A HMGB3 HMGN3 HMGN5 HMMR HNRNPA1L2 HNRNPD HNRNPH2 HNRNPUL2 HOXC12 HOXC13 HPRT1 HSD17B11 HSPA8 HSPD1 HYPK IFI30 IFITM2 IFT46 IFT52 IFT57 IGF2BP2 IGFBP2 IMPDH1 IMPDH2 INPP5F INSR IQGAP3 KCNK2 KIAA1191 KIF15 KIF20A KIF20B KIF3B KIF4A KIFC1 KLHL23 LARGE2 LCLAT1 LEF1 LMNB1 LOX LPL LRRC23 LSM2 LXN LY6E LY6K LYAR MACROD1 MAD2L2 MAGED1 MAK16 MASTL MCM10 MCM3 MCM6 MCM7 MCTS1 MEA1 MED19 MELK MGP MIPEP MLEC MMGT1 MND1 MORC4 MORN4 MOV10 MPP2 MPV17L2 MRPL24 MRPL37 MRPL43 MRPL50 MRPL51 MRPS21 MRPS27 MTUS1 MYBL2 MYH10 MYL6 MYO19 NASP NCAPD2 NCAPD3 NCAPG NCAPH2 NDUFA5 NDUFB10 NDUFS5 NEK2 NEK4 NEMP2 NHP2 NLE1 NME1 NME2 NOL4 NONO NPM3 NSA2 NUF2 NUSAP1 OGFOD3 OLFML2A OSGEP OXCT1 P3H1 P3H2 PAICS PAIP2B PARK7 PARP2 PARVB PASK PBK PBX3 PCBD1 PDCL3 PDK3 PEG10 PHC1 PHF19 PIGX PITPNC1 PLAC8 PLS3 PNKD POGLUT3 POLE3 POLI PPA1 PPDPF PPIA PRC1 PRDX4 PRELID3B PRG2 PRKAG1 PRKD1 PRSS12 PRXL2B PSIP1 PSMB4 PSMD10 PSRC1 PTGFRN PTX3 PYURF RAB23 RABL3 RACK1 RAD21 RAD51 RAD51AP1 RAN RANBP1 RCN2 RDM1 RELL1 RFWD3 RNF166 RNF26 RNF5 RO60 RPF1 RPL10A RPL18 RPL18A RPL23A RPL24 RPL27A RPL3 RPL35 RPL37A RPL4 RPL41 RPL5 RPL6 RPL7 RPL9 RPLP0 RPLP1 RPS17 RPS23 RPS24 RPS26 RPS3 RRS1 RTL8A RTL8C RUMY3 RUSC1 RWDD4 SAAL1 SAP30 SCG2 SCMH1 SDC2 SDHAF4 SEMA3F SEPHS1 SET SETD3 SF3A3 SF3B5 SH3BP2 SHCBP1 SLAIN2 SLC39A1 SLC41A3 SLC43A1 SLC6A15 SMARCD1 SMC3 SMUG1 SMYD2 SNAP25 SNAPIN SNCA SNRNP25 SNRPB SNRPD1 SNRPF SPA17 SPAG5 SPC24 SPTSSA SREBF2 SRPX SSR2 ST8SIA4 STMN1 STMN3 STON1 SUCLG1 SUV39H1 SZRD1 TBC1D5 TCEAL8 TCFL5 TCOF1 TCTN2 TCTN3 TEDC1 TERF2 TFDP1 TGIF2-RAB5IF TIMELESS TIMM10 TIMM21 TIPE1 TM9SF1 TMA16 TMA7 TMBIM6 TMED1 TMED8 TMEM14A TMEM17 TMEM97 TMPO TOMM22 TPRG1 TRIP13 TRIQK TSHZ1 TUBG1 TUSC2 TXNDC12 TYMS UBE2M UBE2N UBL7 UBR7 UMPS UNG UQCRH UROS USP42 UXT VANGL1 VIM VKORC1 VSNL1 YBX3 YWHAB ZDHHC4 ZMAT2 ZNF362 ZNF449 ZNF511 ZNF559 ZNF7 ZWINT

Column: 41388_2020_1279_MOESM5_ESM.xlsx-Supplementary_Table_4-Unnamed_11
Caption: amplified/deleted region itself via indirect mechanisms [22, 23]. The ASAP1 gene, located at chromosome 8q2**4**  Supplementary Table 4
Genes (13): AIFM2 CD68 CTSD FNBP4 HELZ2 HMGA2 IRGQ KRT15 MMP1 MMP3 SERPINE1 SQSTM1 TAP1

Column: 41388_2020_1279_MOESM5_ESM.xlsx-Supplementary_Table_4-Unnamed_12
Caption: amplified/deleted region itself via indirect mechanisms [22, 23]. The ASAP1 gene, located at chromosome 8q2**4**  Supplementary Table 4
Genes (22): ARHGAP23 BMF C1S C3 CNOT4 DDX52 EGF EID3 FGD6 GARIN1A GBP1 IL1B KIAA1217 NFKBIZ PANX2 PLPP3 SLC37A2 SLC7A11 SOS2 SPP1 TGFBR1 TNIP3

Column: 41388_2020_1279_MOESM5_ESM.xlsx-Supplementary_Table_4-Unnamed_13
Caption: amplified/deleted region itself via indirect mechanisms [22, 23]. The ASAP1 gene, located at chromosome 8q2**4**  Supplementary Table 4
Genes (41): ACADVL ACAP3 ADAM19 BIRC3 BMAL2 CAB39L CD82 COL16A1 CXCL1 CXCL2 CXCL8 DUSP10 DUSP4 E2F3 GBP5 ICAM1 IL6 INHBA IRAK2 MAFG MAP3K11 NCEH1 NRP2 NUAK2 PDP2 PSMC4 PTPRB PVRIG RELL2 RFTN1 RNF19B SIK1 SLC30A1 SLC66A1 TBC1D3H TMOD1 TRAF1 VEGFA WASHC1 WDR4 ZGPAT

Column: 41388_2020_1279_MOESM5_ESM.xlsx-Supplementary_Table_4-Unnamed_14
Caption: amplified/deleted region itself via indirect mechanisms [22, 23]. The ASAP1 gene, located at chromosome 8q2**4**  Supplementary Table 4
Genes (78): ACADVL ACAP3 ADAM19 AIFM2 ARHGAP23 BIRC3 BMAL2 BMF C1S C3 CAB39L CD68 CD82 CNOT4 COL16A1 CTSD CXCL1 CXCL2 CXCL8 DDX52 DUSP10 DUSP4 E2F3 EGF EID3 FGD6 FNBP4 GARIN1A GBP1 GBP5 HELZ2 HMGA2 ICAM1 IL1B IL6 INHBA IRAK2 IRGQ KIAA1217 KRT15 MAFG MAP3K11 MMP1 MMP3 NCEH1 NFKBIZ NRP2 NUAK2 PANX2 PDP2 PLA2G4C PLPP3 PSMC4 PTPRB PVRIG RELL2 RFTN1 RNF19B SERPINE1 SIK1 SLC30A1 SLC37A2 SLC66A1 SLC7A11 SOS2 SPP1 SQSTM1 TAP1 TBC1D3H TGFBR1 TMOD1 TNIP3 TRAF1 ULK1 VEGFA WASHC1 WDR4 ZGPAT

Column: 41388_2020_1279_MOESM5_ESM.xlsx-Supplementary_Table_4-Unnamed_15
Caption: amplified/deleted region itself via indirect mechanisms [22, 23]. The ASAP1 gene, located at chromosome 8q2**4**  Supplementary Table 4
Genes (116): AACS ACSL5 ACVR2A AGRN AHDC1 AIFM2 AKR1B1 AKR1B10 AKR1B15 ARHGAP23 ATXN7L1 BDKRB2 BMF C1S C3 CASP1 CASQ1 CD226 CD68 CEP170 CFI CHPF2 CHRNA9 CLEC16A CLN8 CNOT4 COL5A1 CTSD CYTH4 DDR1 DDX52 DYNC1I1 EGF EID3 EPCAM FBXL18 FGD6 FLNC FNBP4 FOXK1 GARIN1A GBP1 GBP2 GPAT3 GPIHBP1 H2AX H2BC26 HBS1L HELZ2 HMGA2 HSD11B1 HSPB8 IFI27 IGFBP5 IKZF2 IL1B IL31RA IL36B IP6K2 IRGQ KIAA1217 KRT15 LANCL2 LIMS4 LRRC37A LRRC75B MACO1 MAML3 MMP1 MMP3 MPZ MSC MTNAP1 MYO5A NFKBIZ NMNAT2 NRCAM OPLAH OTUB2 PANX2 PILRB PLA2G4C PLPP3 PPM1D PROC PRPF3 RAB7B RGPD1 RGS19 SASH1 SENP5 SERPINE1 SHQ1 SLC12A8 SLC25A24 SLC35E3 SLC37A2 SLC7A11 SNX9 SOD2 SOS2 SPP1 SQSTM1 SYNRG TAP1 TENT5C TGFBR1 TMEM248 TNC TNIP3 TNKS TOR1B TRIM22 ULK1 USPL1 ZNF747

Column: 41388_2020_1279_MOESM5_ESM.xlsx-Supplementary_Table_4-Unnamed_16
Caption: amplified/deleted region itself via indirect mechanisms [22, 23]. The ASAP1 gene, located at chromosome 8q2**4**  Supplementary Table 4
Genes (491): ABCB8 ACADVL ACAP2 ACAP3 ACSF3 ACTN4 ADAM19 ADAMTSL5 ADM AEN AFDN AHRR AIFM2 AKAP13 AMDHD2 ANKS3 ANTXR2 ARFGAP1 ARHGEF1 ARHGEF2 ARMC5 ARSI ATAD3B ATF5 ATG2A ATP8B1 ATRIP BAP1 BCAR3 BCAS4 BCL2L12 BCL7A BDP1 BIRC2 BIRC3 BMAL2 BRPF1 BSDC1 BUD13 C19orf25 C19orf47 C20orf96 C2CD3 C6orf58 CAB39L CAMK2N1 CARD9 CC2D1B CCDC117 CCDC12 CCDC127 CCDC137 CCDC78 CCDC91 CCDC93 CCM2L CCN1 CCND3 CD2BP2 CD44 CD68 CD82 CD83 CDC34 CDCP1 CDK5RAP2 CDKAL1 CDKN2D CEBPB CEMIP CEP250 CEP85 CERS2 CFAP410 CHAF1A CHGB CHMP7 CHST3 CIT CIZ1 CLDN1 CLK3 COL13A1 COL16A1 COL18A1 COL6A1 COTL1 CRCP CREB3 CREBZF CTBP1 CTSD CXCL1 CXCL2 CXCL5 CXCL8 CYB561D1 CYP1A1 CYP27B1 CYREN CYTH2 DALRD3 DCAF15 DCDC2 DCP2 DDAH2 DDX19A DDX42 DHDDS DHPS DMPK DNAJC11 DNALI1 DPF1 DPH7 DPP9 DRAP1 DTL DTYMK DUS3L DUSP10 DUSP4 DUSP5 DUSP6 E2F3 E4F1 ECE1 EFL1 EFR3B EGFL7 EHD1 EHD2 ELK3 ELMO2 EML6 EPHA2 ERCC2 ESYT1 ETS2 ETV4 ETV5 EXOSC10 FBRS FBXL8 FBXW2 FGF5 FIBP FKBP2 FNBP4 FNDC3A FSD1 FZR1 GADD45A GATA2 GBP3 GBP5 GDF15 GGA1 GGT6 GLYCTK GMEB1 GPANK1 GPATCH4 GPX1 GPX4 GSDMD GSTP1 GTF3C4 GUK1 H1-0 H2AB1 HADHA HDAC1 HDAC9 HELZ2 HEXIM1 HLA-B HMGA1 HMGA2 HUNK HYCC2 ICAM1 IDH3B IER2 IER3 IER5 IFI35 IFIT3 IGF2R IL12A IL1RAP IL27RA IL4I1 IL6 INHBA IRAK2 IRF2BP1 IRGQ ISOC2 ITGA5 ITPRID2 IVD JMJD7-PLA2G4B JPH2 JUN KAT2A KCNIP3 KCTD11 KHNYN KLF15 KLF2 KLF4 KLF6 KLHL18 KNSTRN KRT15 LDB3 LENG1 LRIG1 LRRC47 LRRC73 LRWD1 LUZP1 LYAR MACROH2A1 MAFF MAFG MAN2C1 MAP2K3 MAP3K11 MAP3K14 MAP4K4 MAPK11 MAPK12 MARCHF4 MBD1 MCTP1 MDGA1 MECP2 MEX3B MGAT4B MMP1 MMP14 MMP3 MNT MOK MOSMO MRPL27 MSN MSTO1 MTMR12 MTMR9 MZT2A N4BP3 NAT14 NAV3 NCEH1 NELFB NF2 NFE2L3 NFKB2 NFKBIE NOC4L NOP9 NPTX1 NR1D1 NRG1 NRP2 NSFL1C NSUN5 NT5E NUAK2 NUP85 ODF2 OPTN PAF1 PAQR4 PAQR5 PAQR9 PARD3 PARP3 PAXX PC PCGF2 PDCD1LG2 PDCD2L PDF PDP2 PDRG1 PEA15 PELO PGBD4 PHF2 PIK3CD PIM1 PIN1 PIP5K1C PITPNM1 PKM PKMYT1 PLA2G4C PLAUR PLCB3 PLXNA1 PNKP PNMA6A PNMA8A POLR2H POU2F2 PPIL1 PPIP5K1 PPP1R15A PPP1R18 PPP1R37 PPP6R1 PPRC1 PRDM8 PRKDC PRMT6 PROCA1 PRPF6 PSEN1 PSMC4 PSMC5 PSMD13 PTPRB PTX3 PUS1 PVRIG PXDNL QSOX1 QSOX2 R3HCC1 RAB11FIP3 RAB29 RAB3IL1 RAP1GAP2 RBM42 RELB RELL2 RELT RFTN1 RGS3 RHPN2 RIN1 RIPOR1 RMDN3 RMND5B RNF19B RNF44 ROBO4 RPS19BP1 RPS6KB2 RRP1 RRP1B RUFY2 RUSC2 RUVBL2 SAC3D1 SAE1 SAFB SAMD10 SAPCD2 SARS2 SEMA3C SEPHS1 SERPINE1 SETD1B SGSM3 SH3TC2 SHARPIN SHB SHPK SIK1 SIPA1 SIX5 SKI SLC16A3 SLC16A6 SLC25A35 SLC30A1 SLC35A2 SLC38A10 SLC38A7 SLC3A2 SLC43A2 SLC66A1 SLC7A6OS SLIT2 SLTM SMARCB1 SMIM13 SMIM15 SMOX SNX21 SPHK1 SPRY4 SPRYD4 SPTAN1 SQSTM1 SSBP4 STAU1 STEAP3 STK11IP STMN3 STRIP1 STX12 STX4 SUN2 SURF6 SYMPK TACO1 TAOK3 TAP1 TBC1D3H TCHP TCOF1 TDP2 TELO2 TESK1 TFAM TFE3 TGM2 THBS1 THRAP3 THSD1 THUMPD3 TICAM1 TIGD5 TJAP1 TLN1 TMEM222 TMEM40 TMEM87A TMOD1 TNFRSF10A TNFRSF10B TNFRSF12A TNFRSF1B TNK2 TNRC6A TPCN2 TPRN TRABD TRAF1 TRAF3 TRIM16 TRIM41 TRIM7 TRIM8 TRIO TRMT61A TSPAN10 TSR3 TSSC4 TUSC1 TVP23C TXLNG TXNRD1 UBB UBE2S ULK1 UPF3B USP21 USP24 USP35 VEGFA VXN WASHC1 WDFY2 WDR4 WDR83 XDH YJU2B YWHAH ZBTB8B ZC3H12C ZFAND2A ZGPAT ZMYND11 ZNF205 ZNF219 ZNF324 ZNF367 ZNF432 ZNF503 ZNF641 ZNF71 ZNHIT6 ZSCAN20 ZSCAN22

Column: 41388_2020_1279_MOESM5_ESM.xlsx-Supplementary_Table_4-Unnamed_17
Caption: amplified/deleted region itself via indirect mechanisms [22, 23]. The ASAP1 gene, located at chromosome 8q2**4**  Supplementary Table 4
Genes (394): ABL2 ACADVL ACAP3 ACOX3 ADAM19 ADARB1 ADGRG4 AFF4 AGFG2 AHNAK2 AKR1C1 AKR1C2 AKR1C3 ALPK3 ALS2CL ANKIB1 ANKRD10 ANXA8L1 AP5Z1 APOL1 ARHGAP23 ARHGAP31 ARHGAP32 ARID4A ARMC8 ASPSCR1 ATAT1 ATG12 ATMIN ATOSB ATP6V1A ATP7A BAG1 BAIAP2 BCL2L1 BHLHE40 BICRAL BID BIRC3 BMAL2 BMF BMP2 BNC1 BORCS8 BRF2 C18orf21 C1S C1orf116 C3 C6orf132 CAB39L CABYR CAMK2G CAPN7 CAVIN4 CBLL1 CCDC169 CCL20 CCNL1 CD274 CD82 CDC42EP2 CDH1 CDH13 CDK6 CDRT4 CEP295NL CFB CLEC2D CLOCK CMPK1 CNOT4 COL16A1 COL4A2 COX6B2 COXFA4L3 CRY2 CSGALNACT1 CSNK1D CTBP2 CXCL1 CXCL2 CXCL8 CYB5R1 CYP27C1 DAPK1 DBNL DCAF4L1 DDIT3 DDX52 DENND2C DNAJB14 DNAJB6 DNM1 DUSP10 DUSP16 DUSP4 DUSP8 E2F3 EDN1 EFCAB14 EFEMP2 EFNA1 EGF EHF EID3 EME2 ESRP2 EVI5 F3 FADS3 FAM219A FAM25C FBXO42 FGD6 FLCN FLNB FLRT3 FN1 FOSL1 FOXD4L3 FSCN2 GALNS GARIN1A GBP1 GBP5 GEMIN8 GFOD1 GGCX GIPR GOLGA3 GPBP1 GPR135 GPR21 GPR39 GRB2 GRHL1 GSDMC HBEGF HECTD2 HEPHL1 HGS HM13 HYCC1 ICAM1 IDE IGF2BP3 IL1A IL1B IL1RN IL23A IL33R IL6 INHBA INO80D INPP5A IPMK IRAK2 IRF6 ITCH ITGAE ITGB8 ITPKC JAKMIP3 KCNC4 KIAA1217 KIF1B KPNA4 KRT16 KRT17 KRT6A L3HYPDH LAMA3 LAMA5 LAMB3 LAMC2 LGALS3 LPAR5 LRP1 LRRC37A3 LRRC39 LSMEM1 LTBP3 LURAP1L LYG1 LYRM4 LYST MAFB MAFG MAFK MAP1B MAP3K11 MAP3K8 MAPK8IP3 MAPKBP1 MATCAP1 MBD5 MEOX1 METTL8 MFAP2 MFSD11 MGST2 MICOS10-NBL1 MIER3 MINAR1 MKRN2OS MLKL MNMIP1 MROH1 MROH6 MSH4 MSS51 MUC16 MXD1 MYCBP2 MYO10 MYO1E MYZAP NANOS3 NBPF12 NBPF9 NCEH1 NCF2 NEDD9 NEGR1 NFKBIZ NFRKB NMNAT1 NOC3L NOD1 NOL10 NPIPB11 NPIPB4 NPIPB8 NPLOC4 NRIP1 NRP2 NUAK2 NXPE3 OCLN PANK3 PANX2 PDE4DIP PDGFB PDP2 PEX16 PFKFB4 PHF11 PHLDB1 PISD PLA2G4C PLA2R1 PLAU PLEKHA7 PLK3 PLPP3 POLR2E POTEG POTEH PPIL4 PPP1R12B PPP1R15B PPP1R21 PRR4 PSEN2 PSMC4 PTPRB PVRIG QTMAN RAB17 RAB8B RAET1E RBBP8NL RBP1 RELL2 RFTN1 RFX8 RGS11 RHBDF1 RHOV RNASEL RND3 RNF111 RNF19A RNF19B RNF224 RPS6KC1 RSPO3 RTL9 RUNX1 S100A9 SAA2 SAMD12 SAMD9 SCD SCHIP1 SEC61A2 SEMA7A SERPINB3 SERPINB7 SERPINE2 SESTD1 SETBP1 SETD5 SFN SIK1 SLC10A7 SLC12A6 SLC22A4 SLC26A9 SLC2A6 SLC30A1 SLC37A2 SLC46A3 SLC4A2 SLC66A1 SLC7A11 SLC8B1 SLFN5 SMCO2 SNAI2 SNX29 SOS2 SP140L SP3 SPECC1L SPP1 SPSB2 SREK1IP1 SRGAP3 SRMS SSH3 ST3GAL4 STOX2 STXBP1 SUCLA2 SYT14 TARS3 TBC1D3B TBC1D3G TBC1D3H TCIRG1 TGFBR1 THEMIS2 TIGD7 TMC7 TMEM154 TMEM86B TMIE TMOD1 TMOD3 TNFAIP2 TNFSF15 TNIP1 TNIP3 TOB1 TP53AIP1 TPST1 TRAF1 TRANK1 TRIM4 TRIM52 TRIM56 TRPV1 TTC14 TTYH3 TUBG2 TXNDC11 UBR2 UBXN4 UCN2 ULK1 VEGFA VHL VIPAS39 VPS29 WASHC1 WDFY3 WDR4 WDR59 WWC1 ZFTA ZGPAT ZNF217 ZNF248 ZNF48 ZNF513 ZNF552 ZNF628 ZNF678 ZNF707 ZNF789 ZNRF1 ZSCAN31

Column: 41388_2020_1279_MOESM3_ESM.xlsx-Supplementary_Table_2-Table_S2_Primary_hits_of_siRNA-mediated_loss-of-function_screen
Caption: basal-like SUM149T. High reproducibility was achieved for the duplicate screens in BT549 (r = 0.9**2**)  Supplementary Table 2
Genes (41): ANKH ANKRD10 ASAP1 BNIP1 BRF1 BRPF1 CARS1 CCT2 CCT5 CDC73 CNOT2 CTIF DDHD2 DRD1 ERC1 F10 F7 FGFR1 GMPR2 HRH2 INF2 IRF2BP2 LHFPL6 LTB4R2 MYC OGG1 PGAP6 PLEKHF1 POLM RASA3 RRP7A SF3A1 SFXN1 SIVA1 SPDL1 TADA3 TINAGL1 TM2D2 TMEM247 TMEM67 TTLL3

Column: 41388_2020_1279_MOESM3_ESM.xlsx-Supplementary_Table_2-Unnamed_3
Caption: basal-like SUM149T. High reproducibility was achieved for the duplicate screens in BT549 (r = 0.9**2**)  Supplementary Table 2
Genes (20): ADPRHL1 BACE2 BNIP1 BRF1 CARS1 CCT2 CCT5 CTIF EGFR FBXW11 HRH2 LHFPL6 OGG1 PLEKHF1 RRP7A SF3A1 SIVA1 SPDL1 TTLL3 USP25

Column: 41388_2020_1279_MOESM2_ESM.xlsx-Supplementary_Table_1-Table_S1_ADMIRE_candidate_driver_genes_for_TNBC
Caption: evolution, and hence the recurrently altered regions are likely to harbor cancer driver genes [**1**]  Supplementary Table 1
Genes (137): ADAM32 ADAM9 ADCY4 ADGRB2 ADGRG7 ADIPOR2 ADPRHL1 ADSS1 ANKH ANKRD10 ARHGEF7 ASAP1 ATF6 ATP11A ATP4B AXIN1 BACE2 BAG4 BCL11A BNIP1 BRD9 BRF1 BRPF1 BTBD6 BTG3 CACNA2D3 CAMK2B CARS1 CCNE1 CCT2 CCT5 CDC73 CEP170B CFH CLBA1 CLPTM1L CNOT2 CREBRF CTIF CTNNB1 CUL4A CXADR DBNL DCUN1D2 DDAH1 DDHD2 DHRS1 DNAAF11 DRD1 DUSP1 EGFR ERC1 F10 F7 FAM193A FANCD2 FBXL14 FBXW11 FGF18 FGFR1 GAB1 GMPR2 GRK5 GUCY1A1 HRH2 INF2 ING1 IRAK2 IRF2BP2 KCNMB4 KIAA1217 LANCL2 LDLRAD4 LHFPL6 LMCD1 LTB4R2 MET MRPL28 MSX2 MTRES1 MYC NCOR2 NPM1 NRIP1 NSD3 NTRK3 OGG1 OLFML2B OTULINL PANK3 PAPOLG PCK2 PDGFRA PEF1 PGAP6 PHGDH PLEKHA2 PLEKHF1 PLXNC1 POLD2 POLM POP4 PPP1R9A PROZ PTK2 PUS10 QRSL1 RAB20 RAD18 RAD54B RARS1 RASA3 RBM12B RIPK3 RRP7A RTN4IP1 SACM1L SF3A1 SFXN1 SGSM2 SIVA1 SPDL1 STK10 TADA3 TARBP1 TFDP1 TGFBR3 TIAL1 TM2D2 TMEM247 TMEM67 TRIO TRIP13 TTLL3 USP25 VIRMA VOPP1
